Paper: PMC4478474
Gene lists read by software from the paper's tables and supplementary files (Rummagene). Names were converted to human gene symbols, whatever the organism studied; row order is not kept.

Column: ajas-28-8-1075.nxml--Gene
Caption: levels were analyzed by quantitative real-time polymerase chain reaction (qRT-PCR) using gene-specific primer sets (**Table 2**)  Quantitative real-time polymerase chain reaction results for the 48 genes identified by analysis of varianceForwardPPARARXRARXRBRXRGAPOA1APOA2PPARDPPARGAPOA5APOC3PLTPSCDCYP7A1CYP8B1FADS2LR1H3FABP1SLC27A4FABP3SLC27A1CD36OLR1LPLACSL6ACSL5ACSL4ACSL1CBT1BCPT1CCPT2ACAA1ACADLSCPXACOX1ACOX2PGARFABP4CAPPLIN1ADIPOQMMP1UCP1ILKUBCPCK1PCK2GKAQP7β-Actin
Genes (45): AQP7, CD36, CPT1C, PPARD, MMP1, CPT2, PLIN1, GK, ACSL1, ACSL5, PLTP, CYP8B1, ACADL, SLC27A1, ACOX1, PPARG, FABP3, RXRG, CYP7A1, ACOX2, ANGPTL4, SLC27A4, RXRB, SCD, UCP1, PPARA, APOA2, APOC3, OLR1, PCK2, LPL, APOA5, ACSL4, ADIPOQ, FABP4, UBC, APOA1, RXRA, FADS2, ILK, SCP2, FABP1, ACSL6, PCK1, ACAA1
